Paper: PMC6420097
Source: Rummagene, which extracts columns of genes from supplementary tables. Genes are given as human symbols even where the study used another organism, and not in the table's order.

Column: NIHMS81307-supplement-Supplementary_Table_1.xlsx-H4K20me0_and_me2_pull-down-Label
Genes (1213): YY1, UIMC1, HTATSF1, CHAF1A, GNL3, FBXL6, PREB, CENPV, TMTC3, CLASRP, ZC3H13, MEAF6, POLR2C, NOP2, CHD4, CPSF4, HDAC2, NUCLEOLIN, RPS6, ZNF326, HOXD9, ZNF205, RNF168, SNRNP70, SLC25A4, RPL24, MAU2, RPRD1B, NBN, DERL1, CREM, SRSF5, SON, DST, MIDEAS, ZNF106, RPL35, RPL18A, RPS25, SF3B5, KPNA2, KIF2C, ARL6IP6, AHDC1, HADHB, PRR12, FOS, PHC3, MTNAP1, FA2H, RBM15B, ATP5PF, CBX5, HDAC1, POLR1E, TFAP2C, SRSF6, TBL1XR1, SMNDC1, SRSF11, PTRH2, RPL27, DKC1, CCAR1, HOMEZ, FAU, UCHL5, ORC3, DHX38, EXOSC10, RPS12, THAP1, SCML2, TFAP2D, INTS12, ZNF512B, SP110, BAP1, HIRA, SNRPD3, RSRC1, BMAL1, TAF7, BRD3, TADA3, U2SURP, LEMD3, ELOB, RPL13, NUP214, RPL27A, L3MBTL3, PARP1, ARL6IP4, MDC1, MED4, HSPB1, CIC, LDLR, GTPBP4, HNRNPM, HNRNPA0, APTX, INO80D, DLGAP5, EME1, SEC22B, LRRC59, PRPF40A, ZNF319, NCOR1, DHX33, GRWD1, HMGN5, RANBP2, PALB2, SSRP1, RBBP5, PSIP1, EPC1, RRP9, GOSR1, ANAPC10, PITX1, FYRD1, WDR36, FADS1, IFI16, ONECUT2, SMU1, SKI, WWTR1, LEMD2, NKTR, RNF40, NR4A1, NFIL3, RBM8A, GLYR1, RPL14, RPS20, LMO7, RPA1, MCCC1, SUPT7L, AIMP2, POLR2K, ZSCAN21, VRK2, TRA2A, PPIH, TRA2B, PAXIP1, NFE2L2, SMARCE1, UTP18, BABAM1, AP2A1, BAG2, FOSL2, WDR18, SEC61B, HP1BP3, ABRAXAS1, G2E3, KMT2C, ANAPC16, NPM1, HNRNPL, PPP2R1A, DCLRE1B, TINF2, VAPB, NFIX, VCPIP1, CETN2, MTREX, CMAS, MITF, FOSL1, ZNF148, HNRNPC, SMC1A, MAFF, LSM4, WDR76, NUP93, ASH2L, CIZ1, C14orf93, SF3B4, NSD1, ZNF845, RFC5, POLR2B, RACGAP1, CDK2AP1, RRBP1, TRIM27, MAP7D1, TTN, PELP1, ZKSCAN8, IWS1, KPNB1, JMJD1C, EIF4A3, SLC27A2, PCCA, HSPD1, EXO1, GTF2IRD1, ORC1, THEM6, CHRAC1, SCAF11, INTS13, RUVBL1, TAF15, HNRNPDL, LRIF1, RPL19, FTSJ3, CHD1L, EPC2, SAP30, CHAF1B, BANF1, SP2, HSPA9, SEH1L, CDC23, SLC25A5, PKP3, TTF1, RFX5, FLYWCH1, RPN2, HMG20A, HDAC3, FIP1L1, EI24, UHRF1, NOP16, SRP9, NSD3, CEBPD, CTCF, AFG2B, MEN1, PC, TFCP2, PDS5A, ZNF318, NDC1, TTF2, ZMYM4, MSL2, RBM3, TIMM13, POLR2E, RPS10, H1-0, C12orf43, RRP15, NDUFS6, STT3B, RFC1, LUC7L, TFAP2A, INTS7, E4F1, RAI1, RBM28, BBX, NUDT21, ACTB, PPP1CC, KLF16, SRSF4, DEAF1, FANCA, HIGD1A, ZC3H18, ZBTB17, ATP5F1A, XAB2, CBX3, PTBP1, ILF2, RPS17, SUPT16H, NDUFB10, KARS1, FBXO28, KLF5, MPG, HOXA10, BUB3, FNBP4, ZNHIT1, RPL36, MAFG, HACL2, PHF5A, INTS10, CCDC86, SMCHD1, MFAP1, PNN, RPL12, HMGN1, SRRT, RAD50, NAA40, MAFK, CD2BP2, DHX15, ZFP64, DNAJA1, TARDBP, NDUFS8, CHTOP, MLX, RALY, TMEM33, SRSF2, CPSF1, RPS19, CACTIN, NOL10, PRPF38A, NUP153, NCBP2, RPS28, CDC16, YEATS2, FKBP11, CABIN1, ATXN7L3, RBPJ, TMA16, EIF6, CPT1A, SAP18, HOXA11, MXD4, SLC25A3, PCGF1, FOXC1, HMGN2, SUMO1, TERF1, CHD3, ACD, PRKDC, SNRPC, TOP2A, SAP30BP, TICRR, BRD8, PCBP1, MCRS1, RPA2, IK, SNRPA, POP1, RPS7, ATF2, CHLSN, MSL1, LSM6, NUP88, DDX47, CHERP, REEP4, RPS11, ADAR, SRSF3, SNW1, GAR1, NUP50, TMEM109, TRAM1, ZNF629, USP7, NFRKB, HNRNPK, RRP1B, RBM42, TAF5L, KLF13, POLR2L, MSH3, BEND3, EPRS1, LBR, KDM6A, HES7, CTR9, NXF1, TBX3, KIF4A, TCOF1, TMEM214, RFC2, ELF2, KIF20A, SINHCAF, U2AF1, SNRPD1, ZMYND8, RPS18, KHDRBS1, SKP1, EXOSC2, FHL2, SRCAP, TMEM201, SF3A2, ELAVL1, RCC2, PRPF19, INO80C, SRRM2, RUNX1, EXOSC1, COX5A, RPL23, UBE2I, CDCA7L, ZNF687, CELF1, HSPA5, H1-10, THOC6, RBM7, CBLL1, HCFC1, VKORC1, PRP4K, MOGS, INTS2, UTP4, VIM, MORF4L2, SMAD4, RING1, SLX9, RCOR1, SF3A3, CUL4A, HIF1A, ING1, EZH2, SRSF9, ISG20L2, KDM1A, AKAP8, DNAJC19, ZNF740, C1orf174, RPL11, GATAD2A, WAC, TFAM, TAF5, SART1, ZNF395, RYBP, WDR82, POLR1C, DHX8, USP39, NOP10, CPSF2, MISP, DNAJC9, PRPF31, HNRNPU, LIN37, TCF7L2, POLR2I, LSM7, FRG1, NUP188, GATA6, ACTG1, SRSF7, CDC27, TMEM237, NUP43, SFPQ, DNAJC1, MSH2, RPS4X, TASOR, MAX, PRC1, ZNF668, TOP3A, TUBB8, PRPF3, PCBP2, MED9, PHB1, ZSCAN30, MSANTD3, DDB2, SFSWAP, ZMYM3, ZNF146, ING3, H2BC15, HOXC11, ZC3H14, SMARCC1, ZC3H11A, DOCK5, NUP62, JAZF1, SIX2, ZBTB7A, COPA, SLTM, LIN54, PPHLN1, SAP130, SETD2, SAFB2, EFTUD2, CDCA5, TERF2, PRPF8, LYAR, SCD, SYNCRIP, CDC6, NIFK, NAIF1, HNRNPH3, DDX17, HMBOX1, PNKP, PHF3, SYMPK, HOXC9, ATP5F1B, ILF3, AFG3L2, NUP107, MSL3, DDX51, MBD1, THOC1, SGF29, TET3, NSD2, PARP2, CUX1, HIRIP3, INTS4, YEATS4, FUS, SKIL, URB1, CDCA2, AHCTF1, HMGA1, TFE3, BCLAF1, TAF12, LLPH, PGAM5, CBX4, MAP7, ORC2, SP1, TBL2, NOC2L, DPM1, FBXO11, HEATR1, GTF2I, GATAD2B, ZBTB44, RBM14, RPL6, SIN3A, POLR2F, ZNF219, RFX7, DNTTIP2, PAX6, HDGFL2, AHNAK, TMEM41B, CASP8AP2, KIF18B, DR1, SAFB, JRKL, JUNB, KDM5A, KAT2A, SNIP1, ZZZ3, THOC3, OTX1, RSL24D1, BPTF, SF3B3, MORF4L1, ZBTB7B, SOAT1, NUSAP1, HCFC2, FBL, ING4, INO80, UTP20, RPL3, KAT8, ARID1A, PHF21A, MYBL2, SETX, RBBP6, HSPA8, INTS3, CHD2, LRWD1, RPN1, SUPT3H, TRRAP, ARID5B, DNTTIP1, SLC7A5, SMC2, HDIP1, MLLT1, HNRNPA2B1, RPLP1, YIPF5, RPL28, NFIB, ZFC3H1, TOP1, ATP5F1D, DCLRE1A, PWWP2A, ANAPC2, MATR3, NCOA6, RPL21, NIP7, MLXIPL, SSR3, BABAM2, SNU13, WDR89, SRPRB, COIL, VRK3, BRD4, ZSCAN5A, MRE11, DDX18, FUBP3, MTDH, AURKA, RNPS1, NCBP2AS2, ANAPC5, HNRNPF, NCAPD3, PATZ1, KANSL1, RPS13, RPA3, ATF7, KIF23, RBM17, CDK13, CHD6, RSL1D1, CPSF3, POLR1G, ANAPC7, PHC2, VHL, SAMD1, PABPN1, WDR3, DDX56, RAE1, LUC7L3, RBM10, TOX4, LSM2, ZFR, ACTL8, RPL4, JUN, RPL23A, CREB1, ARHGAP11A, YTHDC1, RPP38, NGDN, LIN9, KMT2B, ATXN7L2, MCCC2, SCAF1, USP42, ZNF768, ACTR5, TIMM8B, RBM15, BCAS2, DDX23, TFAP4, L3MBTL2, RRP12, GTF3C1, GTF3C5, HNRNPA3, ATF3, ZNF638, SRRM1, ZMYM2, INTS14, ING2, ZNF281, DEK, ZCCHC7, SMARCA4, MED6, PRPF4, KLF4, STOM, NUMA1, PPP1CB, CBX8, TERF2IP, NFIC, KTN1, ATP5PD, KDM2A, DHX9, NFIA, ABCF2, CXXC1, KNOP1, KAT7, SRP14, EWSR1, ITPR3, ORC5, PCGF6, CASZ1, ERH, RNF169, THOC5, NCOR2, MCPH1, TCERG1, ZBED4, SURF6, IKBIP, KDM1B, ARGLU1, DPY30, RECQL5, CPSF7, RMI2, ACTL6A, SRSF10, FYTTD1, ATAD3A, MBTD1, MED1, RAVER1, ARID4A, TAF10, ATP5F1C, RPS8, EXOSC6, ERF, SUN2, INTS5, TFPT, RPL7L1, RGPD3, RAD23B, USP36, HLTF, SS18L2, NOP9, H1-2, POT1, RBM39, LSM3, MTA1, RPS5, THRAP3, NAPSA, UQCRH, FIZ1, INTS6, MBD2, CWC15, RMI1, MNT, POLR2H, PHF8, ACSL3, POLR2D, EXOSC3, RPL38, MIER1, CEP290, INIP, UBTF, RBBP4, POLR2A, HNRNPAB, SUPT20H, MYH9, SRBD1, BRMS1, RPL7A, RBM4, EXOSC4, TRIP12, DNAJA3, RPL8, GATA2, KANSL2, SUDS3, BACH1, MYL6, CDC40, CDKAL1, MECOM, SNRPA1, LAS1L, HMG20B, SF3A1, SPEN, CEBPB, BAZ1A, CXXC5, MXI1, MKI67, ABCC1, NIPBL, ELOVL1, KAT5, CEBPA, INTS11, ZSCAN29, NOL9, ADNP, SPCS2, MYPOP, PAGR1, OGT, BLM, TCF20, LEO1, PPIG, WRN, REST, MED10, BRD2, TAF6, TAF6L, KMT2D, SCAF4, RNF20, ZNF276, RFC3, WDR75, DDX54, BUD31, ACIN1, INTS1, LSM5, PHF14, RFWD3, TREX1, DDX46, MBD4, OSBPL3, CKAP4, ACTR8, INO80E, RPS23, SIN3B, MAZ, TAF1C, BRIX1, HNRNPH1, CDC26, DDX41, PDCD11, DDX21, MDN1, SF3B2, YAP1, TRIM28, RPL5, XRCC5, RBMX2, PQBP1, XRN2, HNRNPR, ZC3H8, PEX11B, CDC73, TBL3, BAZ1B, TIMM8A, MED17, RRP1, SNRNP200, ALYREF, NCLN, STAG2, GPATCH8, SREBF1, HELLS, CDC5L, FOXL2, FANCM, SPTA1, TMEM209, RUVBL2, DDOST, DDX50, TOR1AIP1, RABL3, ACTR6, RPL34, USF1, RPRD2, RPL7, ATF1, LMNB1, LCOR, EYA4, WDR43, RPS14, SLC27A4, RPL31, ARNT, LIG3, JADE3, PHF20, SIX4, UBN2, E2F6, LMNA, GPATCH1, DIDO1, SQOR, ELOC, NOP56, VPS72, DDX52, ATP2A2, POLB, NOP58, HOXC10, NHP2, SF3B1, NOL8, H1-5, MACO1, HADHA, TFEB, EED, CLOCK, TAPBP, CREB3L2, CHD7, RRP8, SNRPF, H1-6, POGZ, EMD, AAAS, GTF3C4, SNRPD2, BANP, RPL32, ASXL2, TIGD2, KIF22, ZC3HAV1, AFG2A, CKAP2, SRSF1, NOL7, ATR, SUB1, UBP1, RAD21, CHAMP1, TECR, TRMT112, RPS2, USF2, SLC25A6, AGPAT2, NKRF, SRPRA, HNRNPD, H2BC14, PNISR, PRDM2, ANAPC15, POLR3E, ASPH, VAPA, NAT10, RPL18, RPS3A, SMARCB1, PHF2, RPS27A, INTS9, FOXK2, CKAP5, PHF12, NPM3, ESCO1, SAP30L, RAN, AATF, NCOA5, HMGN3, NCAPH2, RPL15, UBN1, MTF2, RANGAP1, ENY2, NOLC1, ZBTB20, NONO, TPX2, KMT2A, AUP1, MBD3, SUPT6H, RFC4, SYF2, TIMM50, BHLHE40, RFXAP, PRDM11, PAF1, SF1, EPOP, VEZF1, PPP1CA, MYC, SPTY2D1, TMPO, NEMP1, PHRF1, U2AF2, CDYL, ZCCHC8, ESYT2, DDB1, QSER1, KANSL3, DDX42, SLFN5, DMAP1, RPL22, RCC1, RCOR3, NUP98, USP3, THAP4, RNF2, LUC7L2, HMGN4, RBM27, ZBTB39, GPS2, CEBPZ, CTDSPL2, RPL29, TAF4, ATAD5, RIF1, PLRG1, BAZ2B, CERS2, VAMP5, HMGXB4, ZNF609, SNRNP27, PBRM1, KDM2B, NDUFA5, BRMS1L, RBM5, DDX5, EIF4G2, MLXIP, BAZ2A, GTF3C2, SRFBP1, WDR33, RREB1, GATAD1, TOPBP1, MAP7D3, CCDC12, SAMD4A, NR2C2, XRCC1, NOL11, HNRNPUL1, SRSF8, JDP2, TEAD3, MECP2, RTCB, BRCA1, YLPM1, NTHL1, MBIP, TIMM9, ATRX, MTA2, HNRNPH2, NFXL1, RPL10A, NOM1, ZBTB14, TAF9, NUP133, ZNF48, RBM22, TIGD5, CEBPG, PAXBP1, SIRT7, TFIP11, JUND, SFMBT1, THOC2, SNRPE, MUS81, ANAPC1, DNMT1, TCF3, MYBBP1A, CUL1, TADA2B, RBX1, MGA, ING5, ELF4, XRCC6, RPLP2, SNRPB2, SMARCA5, PRPF6, TOP2B, ATP5PO, RBBP7, MRGBP, C19orf53, SUPT5H, EP400, SUZ12, SDCBP, XPC, YAF2, CLN6, RBM25, WTAP, DDX24, MAGT1, DNAJA2, TLX3, CENPF, LMNB2, ZNF644, GPATCH4, DSP, LIN52, POLE3, STEEP1, ARID4B, WIZ, ISY1, WDR5, FOXK1, KRT18, RPL35A, PPP1R10, EBNA1BP2, BRCC3

Column: NIHMS81307-supplement-Supplementary_Table_1.xlsx-H4K20me0_and_me2_pull-down-Gene_names; NIHMS81307-supplement-Supplementary_Table_1.xlsx-Additional_MS_information-Gene_names
Genes (1227): VCPIP1, NFRKB, SNIP1, TERF2IP, PHF21A, POLR2E, ATP5PD, UBN1, ZC3H11A, STEEP1, RPS20, ANAPC5, RCC2, HMGN1, EXOSC10, HMBOX1, SNRPF, TAF5, HNRNPH2, RBBP6, NR2C2, KIF23, ACTB, GATAD2A, FOXL2, ABRAXAS1, SP1, BCAS2, ADNP, CEBPG, BRMS1L, FIP1L1, NUP43, NUP62, HSPA5, NUP107, INTS1, ORC2, MOGS, NHP2, SRRT, NUP214, ING4, SUMO1, UTP20, PTBP1, PRKDC, NFIL3, RAD50, INTS10, YAF2, LRRC59, MLLT1, DR1, YTHDC1, PHF14, BPTF, CHAF1A, PARP1, INIP, LRWD1, PHF20, TTF1, RNF2, RPS6, HDAC1, EYA4, H1-0, PNKP, MAFF, BCOR, AATF, YEATS2, FTSJ3, CPSF1, PNISR, GPATCH1, ASXL2, ORC3, THOC6, DHX15, ITPR3, AFG2A, LEMD3, HP1BP3, CASP8AP2, MDC1, YLPM1, MUS81, MAP7D3, RPLP2, FAU, ELF4, BUB3, RPL28, BAZ1A, SNRPA, FUBP3, RPS11, PPP1CC, TMA16, ACTR5, KMT2B, RSL1D1, RPS3A, NR4A1, H1-2, CDC26, POLR2A, MSH2, ANAPC7, KMT2D, ZNF319, ACTG1, TAF5L, NUP50, RPL14, MYBBP1A, KDM1B, PRPF3, MBD1, SRBD1, FBXL6, TMEM41B, CUL1, SPTY2D1, NFKBIL1, C1orf174, COX5A, PPP1CA, SF3A2, KDM2A, RBM7, SAP30BP, NIP7, NIFK, GAR1, BAZ2B, RBM28, RPL7A, KAT7, CXXC5, ZBTB20, PEX11B, CDC73, TARDBP, PHF5A, NOM1, SUN2, SUPT16H, PRDM2, POLR2F, MSL3, DNTTIP1, ESYT2, SMARCB1, PHF2, SUPT3H, ZNF638, ASH2L, RRP15, GPS2, RPL21, RAI1, POLR2L, RPS25, WDR3, CTDSPL2, MCRS1, ZMYND8, ATP2A2, PALB2, MKI67, KHDRBS1, RPS27A, TIMM9, TUBB8, BRIX1, NUP98, KIF4A, ACTR8, BHLHE40, SRSF8, WDR36, SCD, RBM25, RPN1, ANAPC15, RCOR1, INTS3, TRA2A, MYPOP, MORF4L2, MISP, YAP1, SLF1, CHERP, DSP, INTS9, MAFG, SNRPD1, DNAJA2, DDX24, NFXL1, DDX41, WDR89, ASPH, RPL7, AGPAT2, BANF1, MITF, SAP30L, AUP1, CREM, RPL31, THAP4, VHL, ZBTB14, HMGN2, GPATCH4, OGT, PRPF40A, HIF1A, SLC27A2, POLR1C, KIF22, PBRM1, NAPSA, TBX3, MCPH1, RPL18A, UTP18, PAGR1, CIZ1, SFMBT1, NCAPD3, DDX51, TMTC3, ERH, CPT1A, REST, SCML2, PABPN1, TFAP4, RMI1, DDB2, PGAM5, DMAP1, MIER1, EIF6, ZNF318, RRP8, RANGAP1, HDIP1, DDX46, ZBTB39, HOXA10, CENPF, TMEM209, MTA2, TOP1, LMNB2, BARD1, BABAM1, JUNB, NDC1, SGF29, H1-6, EPC2, RBM3, YIPF5, CPSF3, AKAP8, SKIL, TONSL, GATAD2B, KDM6A, SPTA1, HACL2, RGPD3, CHD6, FANCA, CHD4, HSPA8, LEMD2, KTN1, EXOSC4, GATAD1, U2AF2, PSIP1, RFC1, ZFC3H1, C14orf93, ZZZ3, SLC25A6, SETX, KIF2C, TBL3, TICRR, E2F6, DPM1, THAP1, BEND3, SIX4, CABIN1, ARGLU1, MIDEAS, THOC3, DHX33, ORC1, HMGN3, MLXIP, HNRNPH1, MED1, ZNF629, FKBP11, ZBTB17, ATF3, HMGXB4, INTS13, ING2, WDR76, SMARCC1, NOP10, FA2H, NOL8, MED4, KDM5A, NUP93, ALYREF, KPNA2, TFEB, ZSCAN30, WDR18, DDX21, H1-10, CACTIN, SAMD4A, RALY, CBX4, DNAJA1, UBE2I, IK, MAP7, WAC, ATP5F1D, PNN, CENPV, RTCB, SLC25A3, EBNA1BP2, DDX52, DDX47, TASOR, AHDC1, GPATCH8, U2SURP, HNRNPF, ATRX, UTP4, PHC2, BUD31, RPA2, TRIP12, MYL6, GTF3C4, FOSL2, HEATR1, RBBP5, USP39, LSM3, NFIA, BCLAF1, NUP88, SLX9, LMNA, NDUFA5, SRSF3, VKORC1, RPLP1, RPL35A, SREBF1, HIGD1A, SIRT7, FADS1, TOP2A, HMGN4, PRPF19, YY1, NOL11, LSM7, NSD2, CHD3, SEC61B, DEAF1, ILF2, TCOF1, RPS14, RPL34, DERL1, CHAF1B, POLR2B, VEZF1, SRSF9, ARID4B, RBM8A, EPOP, NKRF, MCCC1, LSM2, KRT18, CD2BP2, MRGBP, RPA3, HNRNPR, RPL15, ELOB, CELF1, RPS8, USP7, OSBPL3, UBTF, ARID1A, E4F1, ZNF845, SETD2, UQCRH, SRSF4, TFAM, SLF2, IWS1, ZC3H18, PCBP1, RPL29, BAP1, HTATSF1, TMEM33, MAU2, ZC3H13, SNW1, MED6, PRPF38A, CREB1, GRWD1, POLR1G, SSR3, MBD2, PPHLN1, CETN2, FOXK2, RBPJ, EMD, CIC, SRRM1, RMI2, SNRNP200, GTF2I, ILF3, CDC40, FBXO28, SF3B5, NONO, RPL3, HSPB1, SMU1, VAPB, KAT8, SUPT7L, THRAP3, ATF2, MTNAP1, XRN2, RPRD2, JUN, RPL8, PRPF31, RPS5, BCORL1, DDOST, RFWD3, MYH9, HMGN5, WTAP, CDC6, NOL10, WIZ, SART1, XPC, FRG1, ZNF326, ZNF148, L3MBTL2, SKI, INTS2, TAF15, HCFC2, SMAD4, RPS28, HNRNPC, CLASRP, SAFB, GLYR1, SMC2, CHD2, HNRNPA3, ZBTB7B, WDR33, ZSCAN5A, SYNCRIP, NFE2L2, ELOVL1, VRK2, OTX1, HNRNPM, PC, DCLRE1B, RNF169, WDR75, NOP58, DNAJC1, HADHB, CMAS, ATXN7L3, RPS17, USF1, SNRPD3, ZNF740, ACTR6, RBM14, LAS1L, CBX8, ZNF146, ANAPC10, HELLS, RING1, NCOR2, TMEM237, TRA2B, ACTL6A, RRP9, THOC5, GTF3C5, POLE3, MBTD1, ZMYM4, TRMT112, RRP12, TAF6L, PWWP2A, RAN, CUL4A, CBX3, XAB2, NUP153, TMPO, PHRF1, TRRAP, ABCC1, MED9, TAF1C, RNF20, KLF5, ZNF668, HOXD9, CPSF7, SSRP1, INO80E, MED17, HNRNPL, TREX1, PITX1, SF3B2, FIZ1, CEP290, ARHGAP11A, ACTL8, NTHL1, DCLRE1A, PHF12, RABL3, HNRNPH3, KLF13, SNRPD2, SMARCA5, WDR5, BMAL1, INTS7, GOSR1, PRP4K, CHD1L, MBD3, POLR2D, DDX54, CUX1, RBM10, KARS1, FUS, CLOCK, APTX, BABAM2, RPS13, KANSL3, SUB1, TOP2B, POLR2I, GTPBP4, SRSF7, ING5, TRIM27, ACSL3, PQBP1, CKAP2, PKP3, INO80D, CHAMP1, EFTUD2, PHC3, HNRNPUL1, NFIB, SFSWAP, CPSF4, TTF2, USP42, ZNHIT1, EI24, RCOR3, UBP1, RFXANK, ORC5, WRN, KMT2A, SF3B3, NCOR1, RBM15, TRAM1, VIM, ISY1, PHF3, FYRD1, HOXC11, NKTR, TAF6, CDC5L, MFAP1, RFX7, ZNF512B, SF3B4, NDUFB10, ARNT, REEP4, ZNF687, SDCBP, NFIX, INO80C, MAZ, THOC1, JADE3, AP2A1, MCCC2, NUDT21, PREB, MACO1, POP1, NIPBL, POLR1E, NAA40, XRCC5, HSPD1, RAD23B, HIRA, SLTM, DDX5, HMGA1, ABCF2, BRD3, PPIG, TBL1XR1, HDAC3, SRSF10, LMO7, HOXC9, LSM6, INTS6, RRBP1, PDCD11, RAE1, NCBP2AS2, HMG20A, TPX2, RBM15B, TAF9, VAMP5, ARL6IP6, LIG3, LIN9, SMNDC1, DNAJC9, RUVBL2, INTS4, SRSF1, HOMEZ, NOL9, RBM39, RAD18, DDB1, GATA6, PLRG1, SUPT6H, NBN, TECR, EIF4G2, SAP130, TFPT, ATP5PO, RPS2, EME1, RPP38, CDKAL1, CKAP5, POLR2K, RPL23, ZBTB7A, FOXK1, LIN54, SINHCAF, CPSF2, SURF6, RBM4, SUPT5H, ELAVL1, DDX56, XRCC1, DDX18, INTS12, RACGAP1, ANAPC16, MYBL2, RPL12, CLN6, HNRNPDL, TFAP2D, ZNF219, BRMS1, EXOSC2, FLYWCH1, SFPQ, KDM1A, TAF12, RUVBL1, NOP9, ZC3H8, UHRF1, TOP3A, LUC7L, NCLN, ERF, POLB, LSM4, NUMA1, KAT5, PAXIP1, LDLR, PHB1, NGDN, ING1, TIMM13, H4C1, HNRNPA2B1, TFCP2, MORF4L1, DDX23, SRCAP, SF3A3, PRPF8, EED, SAP30, TTN, MXI1, SIN3A, AAAS, RPS19, RPL4, SRSF11, EIF4A3, CEBPA, SAMD1, ZSCAN29, RIF1, ANKRD11, BAG2, HMG20B, MBIP, ATXN7L2, NUP188, ATR, H1-5, URB1, RPL38, CREB3L2, TEAD3, RPL10A, DST, SRFBP1, FANCM, JMJD1C, RPL18, LMNB1, AFG2B, ING3, YEATS4, KLF4, SON, CKAP4, NAT10, AIMP2, GTF3C1, MATR3, MGA, FOXC1, POT1, SYMPK, PATZ1, CTCF, EHMT1, CEBPZ, RFC3, LEO1, CWC15, TLX3, SPEN, RBX1, LCOR, RPN2, NUCLEOLIN, JRKL, IKBIP, SNRPA1, PHF8, ARID5B, HNRNPA0, SCAF11, UIMC1, PAX6, ZNF395, RECQL5, MNT, TOR1AIP1, RPL5, TIMM8B, CHLSN, NOP2, RPL27, LUC7L2, AHNAK, LUC7L3, U2AF1, DNTTIP2, RYBP, RBBP7, RNF40, FHL2, TADA2B, MPG, INO80, SF3A1, RREB1, TIMM50, STAG2, TINF2, RPL22, ZC3HAV1, PPP2R1A, BRD4, AHCTF1, MTA1, ISG20L2, GNL3, EZH2, SF1, MLXIPL, UBN2, BLM, NDUFS6, RBBP4, PPIH, DDX50, STT3B, LIN37, NOL7, SLC7A5, RRP1B, ATF1, COPA, MPHOSPH8, EHMT2, CBX5, AFG3L2, SEC22B, TCF3, SRP9, MECOM, NAIF1, NCOA5, SAFB2, PCGF1, CERS2, CDC23, CDYL, ONECUT2, DIDO1, USP3, BRD2, TIGD2, JAZF1, BRD8, LLPH, CHTOP, HNRNPK, TIGD5, NOP56, DNAJC19, TAF7, ELF2, ACIN1, RPL13, SUDS3, CTR9, PCGF6, FBXO11, PTRH2, NCOA6, MBD4, RFC5, ZMYM3, FYTTD1, TCERG1, TOPBP1, SMCHD1, HOXA11, NEMP1, KIF20A, RPL32, ZFP64, PELP1, DDX42, LRIF1, ZBTB44, BAZ2A, FNBP4, SRSF2, SLFN5, HADHA, PAF1, VAPA, ZNF48, CEBPD, RFC4, ATF7, SCAF4, MSL2, CXXC1, BRCC3, HDAC2, RPS10, POLR2H, MAX, EXOSC1, PCCA, RBM42, SRPRB, CDC16, ATAD5, GTF3C2, TCF20, MSL1, TAPBP, H2BC14, PDS5A, EXOSC3, SMARCA4, HSPA9, CDK13, SNRPC, SP2, SS18L2, CASZ1, EP400, ATP5F1C, POLR3E, WDR43, MTREX, RPS7, DOCK5, GTF2IRD1, CDCA5, STOM, RPS23, KAT2A, TFE3, RPL24, LYAR, ATP5F1A, TFIP11, NUP133, SRSF6, TERF2, HDGFL2, MEN1, SLC27A4, MTDH, CCAR1, PRPF4, SRSF5, QSER1, PRR12, RFX5, MSANTD3, BAZ1B, XRCC6, RBM22, NOP16, WWTR1, DHX38, RAD21, PCBP2, CCDC12, TBL2, EXOSC6, RCC1, TADA3, KANSL2, SMC1A, INTS11, THEM6, PRPF6, NDUFS8, ZNF281, COIL, VRK3, PARP2, HOXC10, SIX2, SMARCE1, GATA2, DEK, DNMT1, ESCO1, RPL27A, MXD4, MTF2, NCAPH2, KNOP1, SEH1L, MEAF6, ZC3H14, SUZ12, SRP14, BBX, NXF1, ZCCHC7, LIN52, RFXAP, MAFK, RPL6, ARID4A, KMT2C, SOAT1, PAXBP1, C19orf53, EXO1, NUSAP1, CHRAC1, G2E3, RBM17, SRRM2, ARL6IP4, MAP7D1, RAVER1, JDP2, POLR2C, NCBP2, SNRNP70, ACD, MAGT1, RPS12, SKP1, SF3B1, INTS14, SQOR, ZFR, TAF10, TAF4, ZNF644, RPL7L1, SRPRA, TFAP2A, KLF16, ZNF205, MYC, EWSR1, RPA1, NPM1, NPM3, MSH3, DDX17, CDCA7L, BACH1, DPY30, RPL19, NOC2L, RPRD1B, LBR, L3MBTL3, MDN1, FBL, KDM2B, UCHL5, ATP5PF, SAP18, ZNF609, MED10, C12orf43, VPS72, ZMYM2, PPP1CB, ZNF106, MLX, RBM5, SP110, LSM5, ZSCAN21, DHX9, SIN3B, RSL24D1, DKC1, INTS5, ANAPC2, CDK2AP1, WDR82, TRIM28, CDC27, ENY2, SPCS2, RPL35, ZNF768, H2BC15, ZCCHC8, RPS18, ATP5F1B, ADAR, CBLL1, RBMX2, KIF18B, TIMM8A, ATAD3A, KPNB1, BANP, TMEM214, ZKSCAN8, SNRNP27, TERF1, TET3, IFI16, NOLC1, EPRS1, RNPS1, FOSL1, CHD7, TFAP2C, HES7, RBM27, NFIC, DHX8, PRDM11, AURKA, FOS, NSD3, ELOC, HNRNPD, SNRPB2, THOC2, EPC1, CDCA2, TMEM109, HIRIP3, ANAPC1, JUND, RPL23A, PRC1, RRP1, RUNX1, CEBPB, USF2, PPP1R10, CCDC86, TCF7L2, SUPT20H, HNRNPAB, RFC2, RSRC1, SLC25A4, MECP2, BRCA1, POGZ, RPL36, USP36, HCFC1, SYF2, ZNF276, RPS4X, HLTF, RPL11, RNF168, TOX4, DLGAP5, DNAJA3, RANBP2, SNU13, NSD1, TMEM201, SNRPE, SCAF1, MRE11, SLC25A5, ZBED4, HNRNPU, KANSL1
